Gene lists read by software from the paper's tables and supplementary files (Rummagene). Names were converted to human gene symbols, whatever the organism studied; row order is not kept.

Genes (5): NLRP3, PINK1, LAMP2, BNIP3L, MFN2
Column: JCMM-24-2832.nxml--Unnamed_0

Paper: PMC7077543
